Paper: PMC10701625
Source: Rummagene, which extracts columns of genes from supplementary tables. Genes are given as human symbols even where the study used another organism, and not in the table's order.

Column: EMMM-15-e17745-s001.xlsx-Table_EV3-Table_EV3_Significantly_changed_proteins_in_the_plasma_proteome_in_both_groups
Caption: significantly upregulated and 49 proteins were significantly downregulated in both groups (Fig 3B; Table **EV3**)  Table EV3  Click here for additional data file
Genes (24): SAMHD1, H2BC26, ENOPH1, KPNB1, CNDP2, H2AC4, H2BC17, PTPRF, NRP2, MDH2, S100A7, CAPN5, RPL27, HSP90AA1, H2BC11, MYL9, ACLY, H2AC6, PRPF8, H2BC21, H2AC25, AKR1C3, H2BC3, RDX

Column: EMMM-15-e17745-s001.xlsx-Table_EV3-Unnamed_1
Caption: significantly upregulated and 49 proteins were significantly downregulated in both groups (Fig 3B; Table **EV3**)  Table EV3  Click here for additional data file
Genes (48): G6PD, SERPINE1, L1CAM, PF4V1, SPARC, LIMCH1, TPM1, H6PD, COTL1, PEPD, KLK13, COLEC10, AOC2, GZMM, NPM1, NSF, TMPRSS12, ACR, GFAP, EXOC3, BAG2, RPS6KA3, SERPINB3, CEL, CHL1, NDUFA10, HSPD1, BASP1, PF4, ERAP1, SERPINB4, PABPC4, CFHR2, TPM3, KLK12, CASP14, CFHR4, EPB42, IRGQ, CSN2, HADHB, SHMT1, SERPINH1, PABPC1, NT5C, EHD1, RALY, KLK7

Column: EMMM-15-e17745-s004.xlsx-Dataset_EV6-Dataset_EV6_Consensus_PD_Network_Module_Memberships
Caption: (M1‐M10), the size of which ranged from 20 to 492 proteins (Fig 4A; Dataset **EV6**)  Dataset EV6  Click here for additional data file
Genes (875): GZMM, SELL, MTOR, GSTA2, EIF3A, NCAM1, YBX3, B4GAT1, ADA2, RAB11A, GRB2, PROC, NME2, CFL1, SPG11, H2AZ1, CDH5, KANK2, TINAGL1, RALY, ATRN, HNRNPH1, UTY, C8G, MATR3, LGMN, ACTC1, RUVBL1, CLEC3B, GPNMB, COLEC10, ALAD, H3C1, SPTB, ANG, NUCLEOLIN, CNTN1, ATF6, CTSC, ATM, HADHB, PLXNB1, ZFYVE19, SLC25A12, C8A, ITGA1, CALM3, SEMG2, PRDX4, FLNC, SELP, SERPINB10, PDLIM1, ITIH1, H1-6, PROZ, EIF4A1, NSF, TLN2, ATP5F1C, WDR3, PLGLB1, CMBL, PLS3, CCDC9, WRNIP1, SERPINA5, LGALSL, ENG, TNS2, PYGL, SERPINF2, H1-1, VASN, GNAQ, H1-4, IL6ST, HNRNPH3, GPS1, LSAMP, SBSN, TNC, ARF4, ASL, H2AX, FGA, CCAR2, RNASEH2C, RAC2, PVR, DYNC1H1, CORO1B, SKP1, CPB2, CASP4, STXBP2, PF4V1, TXNDC5, SERPINA3, GYS1, HNRNPK, ASPH, CRISP2, CAND1, REXO2, ICAM2, EIF2AK2, LUM, FABP3, LAD1, SCG3, LAMC1, CYFIP1, APOC4, EEFSEC, PROS1, VPS4A, B4GALT5, NPLOC4, LECT2, HNRNPD, IGLL1, FAM135A, DDX19B, FH, CEACAM6, LEPR, F11, XPO7, TREML1, NPM1, DCN, ITGA2B, CYFIP2, AMPD3, CAMP, CAVIN2, ATP5PF, OTUB1, PRSS2, HABP2, ANGPTL3, PLBD1, FUCA1, NQO2, EPX, GNB4, CTSD, TIMM44, MRPS2, ACY1, KIF5B, ADGRF5, AGPAT5, S100A8, AHCY, TRIP4, CALM1, CBX5, TIMP2, AZGP1, H1-10, C7, HMGB1, CFHR3, MYH7B, GGH, PFN1, H4C1, CFHR2, ACTB, HTATIP2, CFD, PRB3, MOV10, KLK6, HMGCS2, SLC25A5, GOSR2, COPZ1, CTSH, HLA-E, LPA, MUC5B, CSN3, ATP2A3, LIPE, NCBP1, ACTA1, HIBADH, SMC1A, MAP1B, TMSB4X, TSLIG3B, ARL2, ADGRB3, ACAT1, PRDX5, GLOD4, DNM1, GDI2, CGREF1, SVIL, HLA-G, YKT6, TAP1, AP5B1, UBE2NL, NDUFA10, UBB, YWHAH, MYH3, MST1, THUMPD1, AP2M1, TSNAX, TNFAIP2, ACR, EEF1B2, DDX19A, MAK16, NPC2, IMPDH1, CA1, EPB42, ROBO4, KLK13, POTEF, SAA2, H2BC9, RAP1A, PGM1, ACTBL2, CFHR1, TUBB6, CST6, SPARCL1, ENDOD1, BHMT, ACTN4, HUWE1, RUSF1, KIF13B, XPNPEP1, LCP1, NOMO2, APOE, NEXN, DPT, FUBP3, COQ6, PLEC, ADAMTS13, CRYZ, RRBP1, PAEP, RPAP3, RAC3, MOGS, VDAC1, C1R, FDX1, SARS2, H2BC5, GLG1, B3GAT3, ZYX, H1-2, MRPS26, PODXL, COTL1, ALDH9A1, STXBP5, ACO1, POF1B, MYL9, PRPSAP2, OGDH, ACTG2, PPP1CC, APOA1, EPB41L3, PGLYRP2, PAICS, PRPF4, PSMC1, ENO3, MYH11, CSN2, CCT4, LMAN1, EIF5B, NOMO3, MDH1, RAB27A, EFEMP1, RNASE2, F13B, POTEE, COL6A3, TUBB8, H2AC1, GSTP1, CEACAM8, ENO2, SERPINB4, RIPK1, ENOPH1, IGFBP2, FBP2, KDM6A, IST1, PDXK, COPA, EXOC3, GOT1, MAST1, SMPDL3A, NIF3L1, PTCD3, OSMR, UBA3, H3-4, H3C15, POTEJ, RDH10, MYL6, AFM, PF4, TM9SF3, ROBO1, MFGE8, CTTN, CSTF1, LANCL1, PARVB, H2BC12, STOML2, KLK7, UQCRB, SELENBP1, MNDA, TNS1, RFTN1, COPS3, COL3A1, MAP1A, FAM3C, HOOK1, NUP85, KIF13A, NUP133, EGFR, LDHA, HSPD1, PON1, GAR1, ANXA3, TALDO1, JCHAIN, RPS6KA1, ACTN3, GOLGA5, PPP1CA, FCN2, SERPIND1, HACL2, PGPEP1, TFRC, DCTN1, IRGQ, KIAA1217, RARRES2, UGP2, POSTN, RTN4, METTL18, PDHB, CASP5, HMGB2, GAS6, EXOC4, S100A4, RABEP2, SHBG, IGFBP3, RPRD2, H2BC15, ARHGAP25, MYH2, PLGLB2, ADIPOQ, PFKP, HFE, MSN, ATP5F1B, COL6A1, CLMN, FN1, TAGLN2, WDR12, EIF5A2, APCS, FLNA, PHGDH, CEL, LAMP1, DDX17, BASP1, COXFA4, KLK12, MT-CO2, TNFRSF21, SEMA4B, C12orf57, IL16, APOM, VPS11, MAST3, CSE1L, HP1BP3, PDHA1, MYH6, CD2AP, MAST2, PALM2AKAP2, H2BC18, STIM1, RPS23, DIRAS2, CHST15, UTS2, EHD1, PSMB3, HLA-A, ALDH3A1, MASP2, ANPEP, APOA2, CCT8, COL4A2, CNN2, S100A12, RPS6KA3, C4BPB, SUPT6H, RAB11B, NEFM, HDHD2, SOD1, MPC2, ITIH2, SERPINA10, ATP6AP2, GCLM, EIF2AK3, IGFBP5, NDUFB4, NCAN, U2SURP, MYO1C, IQGAP1, FGB, UBR4, RPL15, ICAM1, NUCB1, PMVK, FLT4, NT5C, TNPO3, EXOC2, ADGRE5, CUL2, PKM, SHMT1, VCAM1, DDX23, H6PD, CAT, TPM3, ABRACL, SCRIB, H2BC4, MRC1, VTN, DPH5, PPIAL4A, LTF, ACTA2, NPEPPS, ORM1, CDH2, F7, NDUFA9, F2, PLAA, GM2A, MAP2K3, HPX, LRPPRC, ERAP1, S100A9, ATAT1, PABPC1, CEACAM1, CFP, CHGA, SEC62, MTPN, SEPHS2, ALB, PARD3, SUCLG2, SNTB2, KLHL9, MYH10, SERPINE1, PSMD10, ALPL, SORL1, ITGB1, H2BC3, H2BC17, TUBB1, SAR1B, CPB1, PPP1R9B, TMPRSS12, PPP2R1B, CPNE3, ARPC4, KLHL13, CP, MEGF8, PXDN, OGT, CD5L, CAMK2D, ACP1, PLG, PTPRG, SCIN, SEPTIN9, BPGM, VWA8, GOT2, CHGB, IGLL5, C4A, BAG2, CAPN1, AK1, RPL24, GLB1, USP15, GDI1, PLBD2, AFDN, EIF4A2, H2BC13, LGALS4, MCCC2, AMBP, ICAM3, VPS29, FBN1, CMTR1, CLASP2, PPIAL4H, PPP1CB, ARF1, ATP5F1A, ACTG1, B2M, TPM2, MANBA, OLFM1, PKLR, RAB1A, CALM2, SEPTIN7, PRKDC, SERPINA6, SPP2, DPYSL2, GSTA3, ARHGDIB, THBS1, ITIH3, OMD, KLKB1, PEPD, SORBS1, ZNF512B, CPN2, GDA, VWF, C3, SERPING1, PCNA, CASP14, AMY2A, H2BC14, H2BC21, PRTN3, UBC, LTBP1, SERPINA1, AHNAK, ARG1, COL5A2, HK1, DDI2, XRCC5, ABCF3, ENO1, ENPEP, APLP1, PPP3CB, DHRS7, TXNL1, MSH3, RPLP0, KPNB1, CFHR5, RPSA, PPBP, PCOLCE, INIP, HNRNPA2B1, IGL, SARM1, NDUFS8, EEF2, APOB, PSMA7, COPG1, RBP4, UBE2N, APMAP, S100A7A, CHL1, TYMP, SMC2, DNAJC17, COG5, C8B, COPB2, APP, FETUB, H1-5, SRRM2, ASNS, LDLRAP1, PGAM1, RBP1, PSMC2, LAMA4, DPP3, FTL, ARF5, ANXA6, CACNA2D1, MYH4, GSTA1, SERPINC1, L1CAM, PGLS, C5, TUBA4B, GGT1, A2M, AHSG, ELP1, PDLIM7, AMY1A, RTN4RL2, PPIAL4F, PPIAL4E, UBA52, B3GNT2, RAB6A, POTEI, VPS13C, AKR1B10, TPM1, F5, MORF4L2, RPL23, SERPINH1, CTSL, ICOSLG, COLEC11, PI16, GP1BA, GP5, FDXR, SERPINA4, GOLM1, MYH1, COL14A1, C9, GC, ITGB3, ATP5PO, CSK, C4BPA, PCBP3, CFL2, STING1, RAB39A, PLTP, YWHAG, BST1, MYL12B, ITGB4, SLC38A10, NT5C3B, ERLEC1, PAFAH1B3, C1S, SF3B4, INPP5K, A1BG, RPS27A, POLR1C, SLC9A6, RPAP1, CFI, BUB3, IAH1, ATAD1, H2BC1, UGT1A7, EPS15, APOL1, UTRN, MCM7, C11orf58, RPLP2, C1QB, GSTA5, RABGGTA, PGK2, MRPL1, H2AZ2, FBN2, TNXB, SERPINB3, RAB6B, EEF1G, CSTF2T, CKMT1A, DPY30, HK2, LACTB, HSPA8, F10, FABP5, RBCK1, EXOC7, PHKB, MASTL, ITIH4, FBLN1, MAST4, PRPH, P4HB, LPCAT2, POLR2A, QSOX1, MERTK, PTPRJ, YWHAB, MYH8, ITPR3, PGM5, SPARC, GSR, IL1RAP, FADD, ESD, RAP1B, TPM4, CTNNB1, EIF5AL1, SEC24C, HNRNPL, AMY2B, APOD, TF, SIAE, UNC45A, POLR2B, ABI3BP, BCHE, LAMP2, SCAMP3, DNAJC13, HLA-C, CAMKK2, OAF, H2BC11, APOC1, HMOX1, GSN, NID1, H1-3, EVPL, SNX30, COL16A1, PPIAL4C, ARF3, SNRPG, CSTA, CASP1, NUMBL, LCAT, ACTN2, HP, ITIH5, AEBP1, MINPP1, PRPF19, CADM3, AKR1B1, RPS6KA6, HPSE, FDFT1, APOH, SAA4, TRAP1, ISOC1, RAB7A, LIN7C, TNS3, LCN2, KNG1, ATP6V0A1, MASP1, HKDC1, GATM, CTNNA1, CPN1, UQCRC1, MXRA5, H2BC26, USP14, DDX18, CNOT1, PPIAL4D, MYH7, TP53RK, CD74, APOF, CSRP1, CLU, TTR, CIAO1, TMEM40, PIEZO1, S100A11, ME2, FKBP1A, CFHR4, PGK1, MYL12A, COQ3, G6PD, DPEP2, SELENOP, CCS, SUSD2, IGF1

Column: EMMM-15-e17745-s016.xlsx-Dataset_EV4-Dataset_EV4_Significantly_changed_proteins_in_the_plasma_proteome_in_group_1
Caption: > 2 or < 0.5 were detected in the CHD group (Fig 2B, Dataset **EV4**)  Dataset EV4  Click here for additional data file
Genes (181): RAP1A, OGDH, RDX, PTPRF, PPP6R3, ATAT1, XPNPEP1, KIF5B, STOML2, SLC9A6, POLR2B, IQGAP1, GDI2, THBS3, GPI, ARSA, HNRNPCL3, HNRNPCL4, GIPC1, DST, HDHD2, AOC3, XRCC5, THBS2, CNN3, AP3D1, PLAA, HNRNPDL, GLOD4, LGALS4, PSMB2, LDLRAP1, ITGA1, CPNE1, HSP90AA1, HNRNPR, SMC3, PRPF8, DDRGK1, PSMB1, MAPK8IP3, MET, ENOPH1, H1-5, HACL2, LASP1, MOB4, TTC7B, AKR1C3, HNRNPH1, GPD2, SAR1A, PRPSAP2, YBX3, BLMH, SNAP91, SEZ6L2, AP3B1, ADH1A, PRKACA, TNPO3, PRDX5, ABCC1, CCT3, RNF213, MYL9, EZR, ANXA4, TTLL12, SELP, GANAB, S100A7, PSMB4, COPG1, UFL1, H2AC4, PGPEP1, POLR2A, PYCARD, ABCF2, FABP5, RAP1B, ALDH3A2, IMMT, LRRC1, THUMPD1, ABHD16A, H2AC6, CROT, ATP6V1B2, BHMT, SMARCA5, MED11, ANXA3, SAMHD1, PC, CYFIP1, ELOC, OPTN, KPNB1, DPEP2, MYL12B, COPB2, NAP1L4, NRP2, XPNPEP2, RAC2, RBMX, YAP1, CAPN5, HNRNPCL1, APMAP, B2M, MEGF8, ATP5PF, PRKDC, SELENBP1, RBM14, PTGFRN, ASNS, CCT5, NUDT16, H2BC17, CCAR2, S100A11, MYL12A, GOLGA5, H2AC25, CNDP2, HNRNPCL2, PYGL, FAH, SAR1B, MDH2, FADD, VCAM1, PDIA3, H2BC3, CHIT1, RPRD2, DCN, CYB5A, GOT1, ACADS, MT-CO2, HNRNPC, H2BC26, NOP58, ACLY, RAC3, H2BC11, ANXA1, PLEK, LGALS1, SF3B1, PFKP, RPS4X, ACOX3, OXCT1, TGM3, GOLM1, FERMT3, VDAC1, PLIN3, RPL27, NID2, HNRNPF, BIN2, SBSN, H2BC21, HNRNPD, HIBCH, LZIC, PCNA, HSPA8, MAK16, DDX39A, RELA, HADHA, COQ3, PRKACB

Column: EMMM-15-e17745-s016.xlsx-Dataset_EV4-Unnamed_4
Caption: > 2 or < 0.5 were detected in the CHD group (Fig 2B, Dataset **EV4**)  Dataset EV4  Click here for additional data file
Genes (199): LIMCH1, AZU1, ATF6, PF4V1, SERPINE1, L1CAM, AOC1, CFHR2, RPL15, BPGM, ACAT1, CADM3, IL16, GZMM, SRRM2, ENO3, DLG1, CHL1, ERAP1, TAOK3, RRBP1, PCMT1, NPM1, MARCKS, ANXA11, BASP1, FERMT2, CTSA, TPM1, MYLK, ACTN3, H1-1, ART3, UGP2, LGALSL, GFAP, OGDHL, COL1A1, UQCRC1, COTL1, NME1, EIF4G2, SERPINA2, LMNB2, CETP, CRISP2, TPI1, MYO1F, PEPD, EEFSEC, PPM1F, YWHAQ, PABPC4, HLA-E, CASP14, CSN2, F11, CALU, RAB11B, PABPC1, HADHB, MINPP1, TIMP2, LECT2, ITGB4, ARMC8, LDHA, PF4, PSPC1, DECR1, JCHAIN, MMRN1, TMEM256, CAPZA2, B3GAT3, RAB11A, UBA6, LGALS7, PXDN, AEBP1, IRGQ, RPS3A, RAB10, TRAPPC5, QARS1, UQCRB, B4GALT5, VPS13C, MATR3, SEMA4B, C4BPB, RNH1, COLEC10, DTNB, UBE2NL, INIP, TMPRSS12, CHGA, ACTN4, PGK2, PKLR, SERPINB3, AP3M1, PLGLB2, IMPDH1, SFXN1, EHD1, YWHAG, NDUFA10, DAG1, NSF, DHCR24, CLEC11A, EIF3A, DGLUCY, UBE2N, RAB39A, DPY30, AKR1B10, SOD2, SYNM, KLK12, MAP1A, SPARC, SERPINH1, DPH5, NSUN2, PDCD4, SUPT16H, SLC25A1, SDCBP, CAPN1, CPA3, EIF4A3, PSMA7, EPB42, AOC2, LXN, CNN2, RNASE3, SPARCL1, PRPF19, CFHR4, ACR, EXOC3, ARPC4, TRIM28, DNPEP, SERPINB4, ITPR3, DBNL, BAG2, B3GNT2, H6PD, EPB41L3, LMAN2, CPQ, THY1, NUCLEOLIN, COG5, CRYZ, HSPD1, RPS6KA3, S100A7A, NT5C, TPM3, OPA1, GRB2, ARPC2, HNRNPUL2, UTRN, HSPA13, CEL, MYO1C, GPHN, PSMC1, KLK7, MRPS2, G6PD, HEXA, MPC2, KLK13, IL6ST, FKBP4, DDX17, COL6A6, MTPN, UGDH, DTNA, MAP2K3, NDUFS2, GDAP1, MMRN2, LEMD2, PGK1, SHMT1, PRPF4, RALY, MORC3

Column: EMMM-15-e17745-s005.xlsx-Dataset_EV5-Dataset_EV5_Significantly_changed_proteins_in_the_plasma_proteome_in_group_2
Caption: fold change > 2 or < 0.5 in the CHD group (Fig 2D, Dataset **EV5**)  Dataset EV5  Click here for additional data file
Genes (79): NAT10, S100A7, DDB1, PLTP, ENOPH1, SAMHD1, TXNL1, CACNA2D1, H2AC4, IGF1, MYO1F, CCDC9, PPP2R1B, PPP4R1, RABEP2, NRP2, TNFRSF21, STING1, MTM1, LTF, KPNB1, TPR, TGM2, H2AC25, AP5B1, ENPP7, ACTR3B, H2BC26, PTPRF, TM9SF3, RDX, SMARCE1, MPP1, STIP1, KCTD12, HNRNPH3, SERPINB10, H2BC11, AKR1C3, H2AC6, CNDP2, RPL27, HEXA, H2BC3, COL5A1, ETHE1, LAMA5, SARNP, H2BC17, HNRNPAB, PON3, ACY1, UQCRFS1, MDH2, SEMG2, PSMD2, SERPINA2, SLC4A1, FTL, CAPN5, PRPF8, SLC25A13, AGPAT5, COL6A2, H2BC21, MGLL, SF3B4, HSP90AA1, SUPT16H, ARMC8, MYL9, CUL4B, ACLY, SFN, PPIA, GATM, CAND1, PARP14, ALDOB

Column: EMMM-15-e17745-s005.xlsx-Dataset_EV5-Unnamed_4
Caption: fold change > 2 or < 0.5 in the CHD group (Fig 2D, Dataset **EV5**)  Dataset EV5  Click here for additional data file
Genes (142): EXOC3, PLXNB2, TNS1, DES, RPS6KA3, EVPL, H2AC18, PARD3, ENG, EIF4A2, SAR1A, SEC63, PLS1, IGFBP2, RPS6KA6, MAST1, CSN2, ATG7, NT5C, CLTC, COL1A2, BAG2, RALY, PDCD5, L1CAM, H2AJ, DNAJC13, SHMT1, RPS6KA1, SAR1B, MRC1, PGAM1, CSK, PPIC, AOC2, COLEC10, COTL1, TPM1, ERAP1, EPB42, CCS, ACSL1, TPM3, SLC38A10, CFHR4, MERTK, MASTL, LTBP1, H6PD, SERPINH1, GFAP, ANXA3, PF4, IGFBP5, CEL, FTH1, TALDO1, ACR, MAST3, TAGLN, TPM2, TNS3, BASP1, SERPINB4, MET, SNRPG, IARS1, MAST2, LIMCH1, RPS2, HLA-A, PRDX6, TNS2, COL4A2, ABCF3, SERPINE1, HMGB1, SPARC, IST1, ADAMTS13, H2AC12, QSOX1, GHITM, COMP, CFHR2, SERPINB3, KLK13, TMPRSS12, G6PD, PABPC4, IRGQ, PEPD, PTPRJ, PABPC3, CASP14, UTS2, LAMB2, KLK12, LIN7C, NSF, ENPEP, KLK7, NPM1, CFL1, RNPEP, MAST4, HMGCS2, CHL1, EIF4A1, GDI1, PABPC1, AP3D1, HMGB2, ECPAS, HADHB, PF4V1, PFKL, MOV10, H2AC14, PTPRS, GLO1, TRAP1, SOD1, H2AC7, LEPR, TGM3, H2AC20, NONO, PI16, INTS14, GZMM, WDR13, HSPD1, EZR, H2AC11, ARG1, CTTN, EHD1, POF1B, NDUFA10, ORM2, COLEC11
